Paper: PMC3455119
Source: Rummagene, which extracts columns of genes from supplementary tables. Genes are given as human symbols even where the study used another organism, and not in the table's order.

Column: v1.xml-Table_2-Unnamed_0
Genes (5): CEACAM8 CR1 FCGR1A SELL CD63
